Source: Rummagene, which extracts columns of genes from supplementary tables. Genes are given as human symbols even where the study used another organism, and not in the table's order.

Genes (1000): SEC16A, MYCL, PHLDA2, KLF9, VEGFA, TMEM80, SLC25A34, PNCK, ELF3, MICALL2, EIF5B, DCAF11, PUF60, MAPK3, PPP1R27, PLP2, ANAPC2, IHH, IRF6, ZCWPW1, TM7SF2, EEPD1, RASD1, INTS6, DALRD3, FAM110C, ZBTB7A, MMP15, GMPPA, CAPS, MICAL2, RNF186, NR2F6, PRKN, PPP1R16A, CRYM, ZBTB22, CRIM1, GTF2A1, GCAT, RAB26, PLXNB2, ACTR1A, ZNF358, PGP, PHF23, TUBB2A, ZBTB37, CBX4, MZT2A, HCFC1R1, IMPDH2, ZNF33B, HES2, CRACR2B, RPL8, ZBTB42, PDPK1, LIN54, INTS5, FLOT1, HOXD1, LENG9, DSP, AFMID, HSD11B2, NABP2, FOS, MCRIP2, NOSIP, MT1G, SMURF1, VPS28, CDC42EP1, NRL, LARGE1, GPT, HLA-DMA, MATCAP1, SOWAHB, RTKN, RUSC1, FAT1, BRMS1, LRRC14, DOP1B, WDR37, PNKP, FLYWCH1, RNPS1, HOOK1, CLCN2, TUBB4B, VPS26C, BAIAP2L2, CDHR2, RNF41, CSKMT, DUSP28, SCO2, NDUFA11, MRPS18B, ZNF84, DUSP8, RNF31, EFNB2, TBC1D17, MAML3, AGPAT2, PITPNM1, PRSS8, HES1, PTGER4, ZFP36, NLRP14, FBRS, SVIP, SEMA6A, GADD45G, RAC3, LLGL2, FGD4, EPAS1, DBP, ELF2, ZNF598, ANO9, HSD17B8, WDSUB1, B3GNT5, CDKN1A, ATP5F1D, IER5, DNAJC16, ZC3H10, CDS1, TUBB, YWHAH, MGAT4B, EHD1, PERP, PITRM1, CASZ1, BAD, STPG3, PCLO, EIF4A1, NR1D1, AGRN, SREBF2, PRR15L, GABARAP, SLC38A2, SH3D19, UGDH, UAP1, MBOAT7, TUSC2, STAP2, SECISBP2, PDGFA, GRTP1, CHPF, GFER, TLN1, CKS1B, HOOK2, KRT8, TUBA4B, UAP1L1, NPDC1, ARL2, PTPN6, CACFD1, CDC25C, B3GNT3, RALGPS1, RETREG2, GDAP1, STK16, MFSD11, NXF1, ARSD, LASP1, FOXH1, ZNF703, PHF7, AMN, LENG8, MCM7, LRP2BP, RIPK1, SIX5, MYORG, MT1E, MISP, SLC4A2, TUBGCP2, CEMP1, SP5, ZC3H12A, GALNT3, RPLP2, TSEN34, SLC44A4, KLF16, LENG1, MYO1C, CALM1, TOB2, EGR1, COXFA4L3, USP5, FKBP2, KIFC2, IRF7, DLL4, PRICKLE3, THOC6, MID1IP1, FHDC1, COQ8B, ZNF503, RELL1, PRKCD, HNF4G, MDC1, EEF1D, CREB3, ODC1, CARMIL1, ABCB8, CDC50B, SETD1B, ADM, TECR, BCL2L2, CDC42EP4, POLR2H, GSK3A, BAZ2A, CFAP99, IL17RB, MAFG, NOXO1, OVOL1, MISP3, S100A14, POU2F1, NAPRT, GPR160, NUAK2, PABPC1, MRPL18, ZFP62, LGALS4, HYAL3, ELP5, MAMDC4, DDX5, PPP1R10, HOXB8, ARHGAP12, AKT1S1, ELMO3, PHF13, RPS2, GAPDH, PHPT1, ERF, SCRT1, PDE5A, JPH1, VMAC, CAMSAP3, ASS1, B4GAT1, WDR82, CEP170B, OXSR1, C8orf82, DEGS2, SLC34A3, ACOT1, GMDS, PTMA, P4HB, AP1AR, MNX1, ID3, KITLG, EXOSC2, TMEM87B, CYP3A5, TLCD1, PSD, ATOSB, UBB, SH2D4A, TAPBP, PAWR, NUDT16, MRPL55, KRTCAP3, RNF223, FGFR3, GOLT1A, RPS18, FBXL15, RPL41, MYL5, CARD10, SACK1E, FASN, PRPF40A, PTPN3, PIM3, METRNL, CTDSPL, CDC42BPB, WBP4, ID1, RNF224, IER3, SGMS2, FIZ1, EFNA2, MAT2A, ZBTB20, PPIC, HR, GSK3B, POLR2A, KMT2C, PNP, IRF2BP1, STX10, GDPD3, MSH5, AMDHD2, FAM135A, PCK1, FUS, SCAF1, RBFOX2, TOX3, ANKRD9, ESRRA, ANKHD1, BCL11B, KIAA1671, RRAS, SLC6A8, RGS12, ZBTB4, TRIP10, ZNF77, VEGFB, ENO3, PLEKHG6, SLC22A23, KCNK5, FBXW5, FOXA3, CLDN4, IBA57, ACVR1C, HMGA1, RPL3L, JMJD8, JUND, AP4M1, KLF5, PER1, SSH3, ATP5ME, MAPK15, POLR1D, ARHGEF26, COMTD1, ZNF524, DUSP1, WBP1, CARD19, ACHE, TPCN1, CTDNEP1, ESRP2, MFSD12, PWWP2A, DISP2, FOXO3, TUSC1, SLC2A8, PACRG, HOXB6, TMC4, ATF4, HSPA1L, SLC16A3, FAU, TNRC18, TMEM203, ESRP1, MEPCE, KLF4, CCNYL1, PDCD10, CDC42BPA, HSPA2, GPR108, IRF2BP2, CDC42BPG, MTMR11, TLCD2, CTDSP2, LCORL, LCN12, PPP1R14B, KRT15, BBC3, ELOVL7, CD151, GRHL2, BMP2, TRIM15, CLDN3, PHRF1, HRC, KRT20, RMI2, SLC26A2, TCF7L2, ARHGAP32, RNF44, ALG3, LEKR1, TPI1, PLK3, GCLC, STUB1, PPP2R5C, MKNK2, CPT1A, PGCKA1, WDR90, KLF3, SKP1, TRIM8, LMNTD2, ARHGEF11, AFAP1, NR1H2, ARRB1, TNFRSF12A, SLC67A1, BAP1, ISG15, CTDSP1, SETD5, EEIG1, C11orf68, CNPPD1, LIG1, TJP2, SRSF7, HES4, LIN7B, KRT19, MLF2, CDX1, VPS52, RECQL4, PRELID2, SLC50A1, SF3B6, CDHR5, AGPAT1, TPRN, PKNOX1, KAZALD1, SCT, WWC1, CAMK2N1, IGF2BP2, COX14, MARVELD2, ESPN, ERICH2, CTBP2, CDKN2D, ADCK5, SLC25A1, CATSPERQ, PAK1, PCNX3, GRB7, KIF12, DNAJC4, METTL27, ZFYVE28, KHDRBS3, TEDC1, RABL6, ADAM15, TNFRSF10B, ZDHHC23, ZSWIM9, SH3YL1, CORO1C, ABHD5, MAFA, NSMF, MCRIP1, XPO1, CDCA3, ATP6V0C, SH2D3A, ANKHD1-EIF4EBP3, RANBP17, HTT, TMBIM1, TMA7, GSDMD, VPS72, ACP1, MARVELD3, CEBPB, PPP1R13B, TRAF4, CD68, ADPRHL1, SRSF2, YY1, TGFA, DCXR, NDUFB10, NQO2, SAE1, EFNA1, HNRNPAB, PRR15, CXCL2, ABHD11, BFAR, HEXIM1, MYLIP, SLC39A5, GEMIN6, SLC26A1, CDX2, S100A5, KLF10, RHOF, RHOA, STX5, SSTR1, BAHCC1, MYL11, TBX3, GGA1, NEK8, ZNF511, CEBPA, LYPD6, CIMIP2A, SYNGR3, TYMP, INF2, UBE2S, TIGD5, IER2, RHOB, PIDD1, TAF4, CKS2, LNX2, CDK2AP2, EIF1, AP5B1, EMC9, ANKRD37, CPSF1, C1orf159, CIRBP, SFN, LMF2, HSPA1B, PRAP1, ITPKC, EIF5A, EPB41L5, RAVER1, SULT2B1, CLDN7, MTUS1, BICDL1, PRSS12, ING1, FOXP2, CDON, ID4, CGN, MXD4, SACK1H, CFL1, PLCB3, MBD6, KAT5, PRDX1, CNGA1, ADCY6, PTMS, POLR3D, RNF151, CDKN2AIP, UGT8, SDC1, SEL1L2, ITGA3, MEST, TMEM184A, ZNHIT2, LGALS3, SERTAD1, SLC52A2, HSP90AB1, PYCR3, SOCS1, CARS2, TTLL10, SLC39A4, DCAF1, SERPINI1, SPRED2, MAP7, ERG28, TENT5B, TMEM198, S100A10, SPRY2, FGFR4, MPND, TCP1, SQSTM1, TOP6BL, AFDN, FKBPL, CHRNA7, RXRB, GPR137, EPS8L2, MVP, RAB11FIP1, HOXA5, LPIN3, SEMA4G, AXIN1, BAK1, CCDC51, ITGA6, SERPINB1, LARP1B, FOXA1, TENT5A, KDM5B, FLNB, FOSB, MAOA, ATAT1, CIC, ERRFI1, PTK6, CYCS, RHOT2, PFN1, METTL26, EXD3, SLC17A7, ENOPH1, MT1H, MYH9, HDAC6, TMEM54, MARCKSL1, MAF1, NRBP2, LZTS2, SPHK2, PRKCZ, SHC1, FAM89B, TAX1BP3, ATP1B1, ARHGAP5, CATSPERG, ECE2, GADD45B, ZNF214, NDOR1, SAPCD2, SOCS2, TUBA1B, CPEB2, PTBP1, PHGR1, EPCAM, ZNF846, SNX15, RPS9, GALE, PLK2, MYO10, TRPM4, TMEM171, SEMA3B, NR3C2, CELSR3, WDR81, TRAF7, ASPG, DRAP1, MIEN1, CEP95, LRRC24, FBXL6, DDAH2, HMGB2, TMEM51, NECTIN2, NELFB, LAMB3, TLE1, SLC39A7, ZC3H4, MYO5B, E4F1, TK1, RHBDL1, HOXB9, CHDH, RIPK4, PLEC, C19orf73, PCDH1, ATP9A, TP53I3, SLBP, LGALSL, TSPAN15, HOXA3, PIP5K1A, SDC4, MARCKS, PCK2, LSR, DVL2, PKP2, SLC20A1, FUT5, ENTPD2, HEY1, ZNRF3, C6orf62, KLF13, GSE1, GATA6, PPP1R13L, EMC6, KCTD9, ZNF696, TMEM141, SEZ6L2, ZNF687, WDR1, TRABD2A, PA2G4, NOXA1, BAIAP2L1, ESYT1, KLF6, DEAF1, DDIT3, GUCA2A, HERPUD1, CASP9, TMEM151A, BTBD2, NR4A2, C3, GLB1L2, S100A6, GLB1L, FGFRL1, MAP3K11, FAM228B, WDR6, FOSL2, PPFIA3, EPB41L4B, CDH1, EPPK1, SPINT1, CDKN2B, MROH6, NAA80, CCSER1, RNF5, ARHGEF16, RPL18, TBC1D10B, ASPHD1, MAP3K21, ZSWIM6, NRARP, ZBTB7B, RAPH1, APBB2, CDCA2, ZFTRAF1, DNAAF3, FTL, NPW, TRIM10, MRPL49, OAT, JUP, TEAD1, DRC10, MAGIX, ATP8B1, MED16, PSME2, PNPLA2, GOLIM4, TFRC, ACY1, BCL3, EMX1, PKD1, C11orf98, FLYWCH2, NUDT8, SNAI1, HNRNPDL, CRYBA2, BAIAP2, PKDCC, ING2, NDUFAF3, PRR14, TJP3, EDF1, TMEM82, SLC25A23, PRDX5, USP43, CBLN1, NFATC4, PRRG2, COBL, PMM1, MIDN, KREMEN1, CLIC1, VWA3B, CDC20, HBEGF, SEC14L5, CLDN6, IER5L, ODR4, SOX4, PHF1, ELF1, RAB13, LRRC23, KDM6B, MACROD2, PSME1, DDIT4, ARRDC1, HOXA7, PTPN21, SP1, SREBF1, MUS81, RASSF7, NDRG1, ZNF697, SOWAHC, TENT5C, TXNDC11, ASAP2, SPAG9, PPL, TMSB10, C8G, PMEL, HSPA1A, ACYP1, EEF2KMT, IDI1, TTC6, CRB3, PIP4P1, MAN1B1, CITED2, HYAL2, TUFT1, TMEM52, MSX2, RPS19BP1, VASP, NIPAL1, FZD5, SOX9, SPATA2L, FARP2, ACVR2B, S100A16, UPP1, ARL6IP6, MRPL2, RGMB, PAK4, SERTAD3, ZNF367, RELB, RAB3IP, REEP4, SIN3A, HMGN1, ERBB3, PPDPF, NCAPH2, CDK5, LSM2, ZNF250, PPM1B, ARL4A, ITGB4, TRMT112, DGAT1, LY6G5C, BRD2, PLPP2, EMP2, CBLC, PMAIP1, HOXA4, TBCCD1, CCDC9, PER3, BRPF1, RAB5B, SEMA5A, FOXQ1, PKP3, PRDX2, TBL3, CCDC183, MNT, GLYCTK, ABHD14B, NSD2, TOB1, SLC33A2, PTDSS2, TNFSF13, PARN, TCTA, MAGI1, JUN, ENTPD8, RAB40C, NHSL1, YBX2, SSNA1, SENP3, SYMPK, PRXL2B, MAZ, KRT18, CYSRT1, RPS6KA1, RILP, GGT7, TMEM179B, JUNB, YWHAZ, DSG2, ZFP36L2, MSLN, HOXA6, HCN3, ID2, YIF1A, PPP2R3A, ALKBH7
Column: 41588_2026_2755_MOESM6_ESM.xlsx-top1k_proteinCoding_gene-Topic22_Gene

Genes (998): ZNF800, GPR142, ZNF536, CCDC190, INHA, VSTM2L, CACNA1H, ICA1L, PRMT2IP, SLC18A2, MARK1, MS4A10, FAM184A, TMEM200A, PVR, ATP8B1, RTN1, SYBU, SLC27A2, AGTR1, ABCA5, MRPL58, CHGB, SLC12A5, ONECUT2, ANOS1, PPM1E, PAK5, FFAR3, FAM110B, TEX46, SPOCK1, SLC16A12, OR6C75, TMEM121B, MTUS2, RETREG1, C20orf202, SEMA6D, LMTK1, ACSS3, ELP6, FIGNL1, ERLN, GARIN4, NEUROG3, NRP1, HS6ST3, ARHGEF10L, FBXL15, COL28A1, PTMS, DNAJC12, RAMP1, OR51D1, MTCL3, B3GALT5, KCTD12, CDH26, NSG2, C6, CYP4F2, KRTAP9-8, CAST, PAX4, SYNPR, TENM1, ACTC1, CACNG5, GALNT13, TSPAN11, CHRM3, SPATA13, FAM131C, PTPRK, GFRA4, FOXJ3, TRPM6, CASR, SERPIND1, MYO7A, CLEC6A, ASB4, LRRN2, OBSL1, FGB, RIPPLY2, SDK2, FAM120B, SELENOP, RPRML, INPP4B, REEP4, SCTR, SCN3B, RHOH, DCHS2, INA, KLRC3, TUBA1A, ZP4, DPYSL2, WASF3, GPR75, SYT6, SMPDL3A, TPM3, APOBEC4, KIF5C, TCEAL1, UPB1, BAALC, PLCB4, SLC25A47, CELSR3, HNF1A, GPRIN1, MEP1A, LFNG, HNF4G, PRH1-TAS2R14, PALMD, GUCA1B, NFASC, CEMIP, KRTAP3-3, NR1H2, RAB3B, MBOAT2, MNX1, MYOM3, NIPSNAP3B, CORO2B, EFCC1, NLGN1, ATP13A5, TOR2A, ZNF608, RIMS2, ZNF688, CERS4, GJD2, BTC, C6orf58, XDH, DSC3, SCG3, BDNF, ICA1, TSHZ2, SLIT1, COL22A1, CRIM1, FGF5, HDAC9, FFAR1, PAX6, MLPH, INSRR, RFPL2, OR8G1, KRT12, KCNK18, LRTM1, CLSTN2, RADX, KRT35, OR10H3, SSTR2, GPR160, GOLGA8N, IGSF22, MUC15, PPBP, NPTXR, ANK2, TMOD2, CPN1, GATA6, NCS1, BRINP3, EPHA7, SH3GL2, TAGLN3, INSM1, MAP6, TP53INP1, LIPG, OPRPN, IL17F, FSTL4, ASGR1, HECW2, SYT4, DMD, TMEM86B, PTHLH, RAB20, MS4A8, SLC15A1, OR10H1, AMBP, HOXC6, MEP1B, IGFBP3, VWA7, SWSAP1, PPP1R14D, FRY, CDX2, RIIAD1, UBXN8, FOXA2, VGLL3, MDK, PLEKHG3, CSRNP3, SDC2, LYPD1, SPATA3, SLCO3A1, UNC13A, KCNV1, ZDHHC22, HOXC9, BACE1, KCNK3, KCNK9, DNPEP, NEGR1, DSCAM, CRYBG1, LGALS16, OR4K1, SERPINE1, ROR1, LNX1, HSD17B12, MYT1, ARC, GSTK1, OTOF, PGBD5, RPRM, OR51F2, ADCY2, DISP3, F10, KRT20, OR6C76, FRMD5, EPB41L4B, KRTAP9-3, GPR179, WHRN, BRINP1, ABCC8, RGS7, ANKRD18A, NXPH1, VIL1, FRMPD2, GATA5, SPRED3, BMPER, LIPI, PSMF1, MSI1, SLC32A1, DRC7, CRYBA2, TIMP4, DRC1, OCA2, SAMD14, GPR75-ASB3, KCNH2, ARFGEF3, OR10G9, SRP19, CDH1, TPH2, STMN2, SVOP, LRRIQ1, WDR17, PTGDR2, TUBB2B, TEKT4, B3GAT1, PTPRF, PPM1H, TUBGCP4, CEP15, SRSF12, TMEM61, KCNB1, KCNJ6, FEV, RFX6, CCDC188, C6orf141, PPARGC1A, RORA, OR14I1, C11orf58, OSBP2, SLC6A15, MMP26, GUCY2C, ERICH5, FXYD3, EFNA5, ST6GALNAC5, STK32A, FFAR4, LDLRAD1, RTL5, UNC5A, LIMCH1, BSN, MS4A18, RAD54L2, TTR, GDPD4, OR4E2, TRPC4, AGBL4, LMOD2, C8B, NDUFA5, MAPK10, DLL4, KIRREL2, EPS8L3, TENT5A, C11orf87, CCDC187, STXBP5L, SPPL2C, THRB, STC2, TOGARAM2, PPY, PLPPR1, CAMK2B, PRSS3, KRT86, GAREM1, XKR4, KCNQ3, PLA2G12B, PTPRN2, RAP1GAP, MYH7, SLC6A19, FRMD3, OR4K5, EPHA10, HGD, MTSS1, LRRC69, PCED1B, NPTX2, KIT, C14orf132, MLYCD, OR2J2, LMX1B, WNT9A, MAPK4, RAB9B, MED12L, KRTAP4-1, CDH22, ACTL6B, ATP8B4, SCGN, WNK3, FAM217A, SV2B, S100A2, CERKL, KCNJ2, CFAP157, RASGEF1A, BAHCC1, NDNF, HOPX, SPMAP2, SLC38A11, SBK2, LYZL4, IGSF10, GPBAR1, FYB2, MFGE8, TTC7B, PRLHR, MRLN, TRNP1, IGSF23, POU6F2, TOX3, ZNF462, PF4V1, CACNA1A, ASXL3, SPINK8, BTBD17, RBMX2, RIPK4, OR6C3, IGFBP5, SNTN, ADCY1, ARHGAP11A, SSX1, ANKS4B, SLC29A4, CAMK2N1, PNMA2, FGF9, SIRPA, PCDH15, RASGEF1B, KRT25, SSTR1, SYT7, SACK1F, HOXB9, UNC93A, MCTP1, OR51E1, IL36RN, CRYGB, SCG5, PRXL2C, RIMBP2, AMER3, RGN, ME3, AGMO, SEC14L3, PCSK2, BMPR1A, GREB1L, SLC28A3, SLC7A14, NOL4, MBOAT4, KCNK12, ISL1, NBEA, SLC22A4, WNK4, CSTL1, EFNB3, AKR7L, SCG2, OR4K2, VLDLR, CA5A, MICAL1, TMEM101, REM2, XKR7, PDK4, DACT2, TTLL10, SAMD5, ASPDH, RCN1, COL21A1, ARNT2, OR10G8, RXFP4, FBXL2, KRT33A, MAB21L4, KIF19, MYEF2, SEC16B, PGM2, PLCL2, GCG, ENAM, NRG1, ADGRG1, TSPAN8, TMEM196, DLGAP1, UNC5D, FAM163A, PDGFD, LRRC74B, KCTD11, LAD1, KLK3, TMED9, ETV4, KLHL29, CALCR, CDK5R2, SSX5, DMXL1, AKAP14, CAPSL, SLC22A17, MTRR, CBLN1, GABBR1, CCNB3, ATP9A, PAPPA2, PTPN3, NOVA1, FAM47A, CACNA2D3, ZP2, JPT2, LONRF2, PLA2G4E, SHISAL2B, PGCKA1, IL38, CASZ1, TRAM1L1, PCSK1, CHST9, EYS, FTCD, GPD1, FBLL1, KCNB2, PDZRN3, SPTB, TPST2, FAM135B, SEZ6L2, ADAM2, BRSK2, PAK6, GPRIN2, LYSMD2, SYT13, CCDC33, RAI2, NSUN7, CGNL1, KCNN3, LMX1A, ENOX1, PAX2, CFAP300, REG4, C22orf42, CADPS, TMEFF2, LRRTM3, AP3B2, DNAH9, NINL, LRRTM1, PELI3, FOXA1, NTS, TMEM216, TAC1, FOXB2, CNGA3, FAM47E-STBD1, RGS4, KIF1A, DAGLA, PHLDB2, CACNA2D1, SSX3, ART4, CEP164, UNC80, OR10G7, TXNDC8, TMPRSS7, L3MBTL4, KIF12, CFAP90, RESP18, CNIH2, TMC1, RGS7BP, NKX2-2, NRSN2, MAGEB17, CNTNAP5, EXTL3, VGF, CCK, ASCL1, TTC6, RPH3AL, TMEM45B, PPP1R3C, BDKRB2, REEP1, NEUROD2, SEMA6A, SEZ6, MYADM, MC4R, BEX1, TRIL, GRIA4, LGR5, CACNB2, ST8SIA5, SLC35G2, SLC35F3, DUSP26, SHC2, CDH6, SPAG16, QPCT, PRR18, UCN3, PCLO, SCN3A, PRDM16, LY6H, HOXB7, THSD7A, ADRA2A, ATP4B, CYLC2, USH2A, MAST1, PDZK1, SLAIN1, GABBR2, GALNT16, TMEM181, NTM, SLC24A3, SPART, AMIGO2, SMIM23, METRN, GOLM1, KCNH8, KLRC2, HEPACAM2, CRMP1, RARRES1, ZNF860, SLC12A1, SLC6A17, ERBB3, AEN, CCNY, SMPD3, UBA5, PRPH, PHGR1, JRK, CYP27A1, INSR, THAP10, PAH, ADRB1, KLB, NPAS4, HCN1, CELF4, F2, TMEM141, NCKAP5, VGLL2, GABRG2, F7, DDO, POU2AF3, RUNX1T1, MPP2, DDC, CALY, DMRTA2, SPACA6, SLC30A10, CXXC4, PPP1R9A, FFAR2, CSN2, TFF1, GFRA3, PTPRH, ID4, PBOV1, MAP7, DPP4, FAM234B, SORCS2, SV2C, ARSJ, STUM, PIWIL1, ASIC4, USH1C, CDCP1, HAPLN1, NPC1L1, EVPL, CGA, HOXC4, RNF217, BMPR1B, BRINP2, MOB1B, MFSD1, PAGE4, CHST5, CCDC183, TM4SF5, TMCO2, LRRC10B, TREM1, GNAO1, DEPP1, TMEM200C, LRFN2, CES1, PRKG2, TNFRSF11B, CCDC80, DPEP1, NPDC1, KCNH6, TMEM242, MYO18B, CRYGC, USP30, PPP1R1A, PROX1, GPR148, RAB3C, TRIM9, C3orf80, GALR1, HCN4, SLC9A2, OR6C65, AK5, FGFR1, AARD, RBM11, KRTAP9-9, CLMP, CBLN4, TMOD1, IL36G, SLC18A1, VWCE, HUNK, CCDC178, SAMD3, ANKRD18B, GRIK2, GABRA2, TMEM247, PKDCC, SNAP91, SYT9, NOL4L, LARP6, SULT1B1, DRD2, MRPL11, SFTPD, KRTAP9-1, WNT4, PRR23E, NYAP2, SLC9C1, GSG1, PLCXD3, TPPP3, FAXC, GPR119, MGAT4C, GRIA3, KIAA1549, TSPAN2, TMEM74B, ADGRF4, WFS1, NACAD, ENTPD2, ASPHD1, ZRANB1, SERGEF, MLANA, FBLN7, SPC25, WIPF3, ERC2, GSG1L, KCNC3, FBXO41, KRTAP9-2, TRPM3, FLRT3, GFRA1, RUNDC3A, SMARCA1, SYT2, C2CD4B, RBP3, DHRS2, KRTAP9-4, FAM181B, SLC5A8, CPXM2, MAP1B, BOC, MAMLD1, RASSF10, SLC35F1, SLC26A7, TRPC7, RGS17, TUBA1C, TRHDE, DMRT2, KIRREL3, CACNA1D, GGN, DNAH2, PTPN13, PCSK1N, RBM46, PRH1, TUB, LCN15, PRR36, RPS6KA6, CNNM1, MAB21L1, ADGRG4, TMEM132D, DNER, SCN2A, CPLX2, TMPRSS6, CAMK2N2, MTMR7, TECTA, GAL3ST1, DLGAP4, MCOLN3, DYNAP, PMFBP1, KLK2, RTBDN, SMIM32, SALL4, MYBPHL, NEURL1, MATN2, POMGNT2, RNF152, CACNA1E, SNAP25, BAIAP3, GRID2, NTRK2, RORB, ASTN2, COX10, GC, CHRM4, MLXIPL, PLET1, DNAH12, P4HA2, OR51E2, GYG2, FAM20C, ELL2, RAPGEF4, LMO1, GTSF1L, VWDE, AVPR1B, CELF3, RNF183, WSCD1, GRAMD2A, ARX, DTNA, HDGFL3, C10orf53, KLRK1, OR10H5, PSMG4, TMEM51, SMAD9, AKAP4, PHYHIPL, GPR39, RNF180, CYP2E1, LUZP2, NEUROD1, SSTR5, MCF2L, NUP35, GNG4, NAA20, ARHGEF9, SLC38A8, PCDH8, EGR4, SYT5, CCDC54, VWA5B2, C2CD4C, DIRAS3, ASB16, SLITRK2, CEACAM20, ALX4, FARP1, AKAP6, CTXN2, PRUNE2, TMEM95, ZMAT4, PRDM5, TMEM98, SLC6A4, ASCL2, CFAP65, SERPINA10, RCAN3, C5orf46, ERICH3, PTRH1, CCDC24, ANKRD60, KCNC1, RCAN2, SLC7A2, LRRC37B, NPAS2, PFN2, TTC9B, ABCC5, RET, MUC7, ADGRD1, A1CF, TM4SF4, TPH1, JOSD2, CFAP144, POLR2E, ACMSD, ARRDC4, TFPI2, BMP7, NFATC2, SEMA3D, GCNT2, TNR, CHGA, RASSF6, FBXL16, IGFBPL1, NR0B2, BDKRB1, ITIH3, PTPRN, ZP1, FRMD4B, C1QTNF8, GPR50, KSR2, SNTG1, LIN7A, PDE9A, FUBP3, PDX1, NCAM1, PPP1R1C, EIF2B5, HTR3B, IGFBP1, KCNJ3, MAP2
Column: 41588_2026_2755_MOESM6_ESM.xlsx-top1k_proteinCoding_gene-Topic23_Gene

Genes (999): SLPI, CPNE6, NAGPA, COL4A2, SYN2, VWC2, BCO1, NSG2, GRB7, SPANXN4, MAGEB4, TBX18, FAM163B, NECTIN1, OR5D16, TLX3, TGM7, FETUB, SH3GL3, WIPF3, CADM2, APELA, SLC26A5, TEX101, HOXB9, TSPEAR, LDLRAD4, SYT17, DCDC2, MATN4, LTBR, NRXN1, APCDD1, TMEM132B, FOXD2, DMRT2, TFF3, NRG1, RHOV, ZNF385B, KCNN2, ASPG, SH3BGRL2, PRR36, ALDH1A1, ALDH3A1, SPACA1, LRRC10B, VANGL1, PRKAA2, HMX3, MYH14, PTPRN2, SCN9A, PLPP4, FREM1, ZBTB45, PRELP, ISL1, SFTPD, RIMS1, MAGI2, LGALS16, UBQLNL, NCAM2, AHRR, PIRT, CPA6, GABRP, KCNIP3, AMOTL1, FOXA2, NAT1, SP8, KIFAP3, STMND1, ALDH1A3, BMP7, SDK2, SMC6, IGFN1, GARIN4, KRT3, RAB6B, KRT7, MED24, TFPI, BAIAP2L1, INSYN1, LRRC69, ROPN1, ESR1, LRRC2, SERTAD4, MUC12, PTH, NRARP, CLEC19A, CD46, ST6GAL2, KHDC3L, INSM1, DMRTA1, CLDN17, SIX2, SLC28A3, CXCL12, CACNA1D, DNAH9, CDCA7L, PCDH7, OR5M11, PAPPA, RGS7, CCND2, SLC24A3, ADRA2C, PHOX2B, GSC, MT1HL1, IRX3, ARHGAP8, TMPRSS5, ANKS1B, SULT2B1, CACHD1, MARK1, SOX9, CDH22, RASAL1, TFAP2A, GUCA1A, BDNF, SEMA6D, OR5AR1, CYP7B1, NDST4, LGALS8, ARMC3, TFAP2C, MZF1, OR8H3, NT5C1B, ATP2C2, ERN2, KIAA2012, SHROOM2, NOX1, KRTAP10-5, WNT5A, ARHGAP28, SLC44A4, PCDH10, LSAMP, TTC6, RNF212, SVOPL, EN1, HS3ST4, ATP8B1, PTPRD, DACH2, NOS2, TSPAN8, ALDH1B1, ONECUT2, KCNJ2, CDCA7, SLC19A3, ZSCAN5B, FOXB1, COL25A1, CNIH3, CLDN4, SLITRK6, INHA, REEP1, VGLL3, FOXI3, OR2G3, BEND5, CHMP2A, KCNH6, NRK, RORC, HTR1A, HOXA10, KIF12, KRT6B, BCL9, CELSR1, LURAP1L, SPPL2C, PGR, ATP9A, PLPP3, GPR39, DPPA5, SIX3, GPR143, NEBL, SCN3B, FAM13C, PLPPR1, PNMT, TMPRSS7, KLRG2, NKAIN3, SGK3, AQP4, HTR3C, UGT1A6, AKAIN1, PTCHD1, LIPF, MT3, IGFL4, MSX1, SLC35F1, HMX1, OVOL2, COL4A5, PXDN, UBE2M, PPP1R14C, ALDH3B2, GRXCR1, ADRA1D, UTS2R, TCEAL9, ECT2, CES3, ADGB, GNA14, STC2, KRT39, ODAM, PTCHD4, LGALS9B, SMOC2, CALN1, EFNA1, HOXB6, PROX1, SLITRK2, SPATA4, HS3ST5, LOX, PKP1, CD9, LRRFIP1, CDK3, BNC2, FGFBP1, PROM2, RFX4, NWD1, SYNDIG1, DNAH12, CNTD1, OTOL1, RASSF10, UBQLN3, LRRC7, ADAM12, RHCG, SH3RF2, GMPR, ARNT2, PRDM16, MPV17L, CHDH, ARHGAP24, LY6G6D, ESRP1, SLC22A11, DHODH, GRHL2, LAMC2, TMEM72, QRFP, CYP24A1, SLC12A9, NKAIN2, FAM234B, FGA, UGT1A7, ELAVL2, TMPRSS2, KRTAP3-3, SLC15A2, PLA2G4B, SLC5A1, TERF2, ATP6V1C2, CNTNAP2, SLCO3A1, GPRIN2, MYT1, OR51A2, TCHHL1, PRRX1, PAK5, PITPNM3, HS6ST2, MSGN1, DLX5, CEACAM7, SLC45A2, SLC26A7, GRIN2B, POPDC1, ZKSCAN1, SEMA4B, BRINP1, SHROOM4, PAH, SLC35F3, FRG2B, HBE1, PCDH8, PRSS23, AQP8, SNX7, IL33, TSSK2, KIF6, CLCA4, ALKAL1, EYA4, HTR3E, EDN2, PGLYRP4, MIPOL1, TDRD1, PRR20B, OR5L2, LRRC25, OR13F1, IL13RA2, TAS2R16, DCC, CLCNKB, SPO11, OR6C68, ARHGEF10L, HS3ST2, FBP2, SHISA9, CALML3, GRM8, PRUNE2, ADAMTS9, SYNGR2, ZFHX3, FMNL2, CALML5, TLR4, FBXW10B, MAT1A, FOXQ1, HCN4, TSPAN19, LONRF2, KCTD15, LMX1A, SOX14, PRSS37, GDF15, OR8K5, PCSK2, GALNT9, KCNN4, FGFR2, CLVS1, NKX2-5, OR13C3, CTXND1, SEC14L4, SPX, FARP1, B4GALNT3, SYT2, FAM149A, TMEM141, BARX1, CCDC185, EPPIN, FAXC, FCAMR, KCTD1, KIF26B, SMAD9, OR2T11, OSTN, AVPR1B, SOX3, PNMA8B, GRID1, OR13C4, ZP2, TMEM63A, SLC52A3, CLIC6, MFSD6L, ERC2, PTGDR, LARGE2, CRACR2A, CAPN6, SOX21, THRA, RARG, NPY1R, RAI2, ADRA2A, AQP5, FIBCD1, CACNB2, OR8H2, PPARGC1A, PDE9A, AK4, SYT16, SUSD4, MPIG6B, ESPN, OR52R1, SELENBP1, TCAP, SLC27A6, CCDC178, PTK7, NKX2-1, PLEKHS1, ID4, ARSH, SP5, OR5J2, PCDHAC2, NTSR1, KCNE3, RXFP4, KCNH8, OBSL1, FOXA1, GABRB2, MYMK, EDAR, LIPG, IGFL2, NR5A1, CCDC183, NDP, ZNRF4, OR5D13, NPAS3, SHANK2, NPNT, C1orf87, APOL4, OR13C8, NODAL, CHST9, DOK7, TSC2, LGR5, SCGB3A2, RTL1, DPY19L2, MUC15, LINGO1, C9orf152, CLDN16, DRD1, DCHS2, SEMA5A, ERBB4, OR6F1, FUT3, PPP1R14D, PNLIPRP1, SPTBN5, LRRTM1, TIAM1, TMEM108, NOTCH3, FOXB2, SLC22A12, GAL3ST2, CDHR1, NLGN1, MYO1H, COA3, CWH43, COL14A1, EPPIN-WFDC6, ZNF536, EPHA7, CTNND2, OR52J3, RANBP3L, PMM2, GPR37, PDZK1IP1, AR, ACSM1, CYTIP, MC4R, CFHR5, GPR15LG, SATB2, HS3ST6, TACR1, ARHGAP23, MUC5B, FRG2C, GABBR2, ISM1, NXPH1, MCF2L, CRB2, SHC2, WNT7B, RIMBP2, GLI2, ABHD16A, VGLL2, SLC60A1, GPRC5A, ATOH8, SLC6A3, HOXD10, PRR15L, WNT3A, GRIK2, GJB1, ARHGEF38, LRRIQ1, LYPD1, EPHB4, SLC29A4, SCNN1A, GP9, FOXN1, RIMKLB, ADARB2, SH3TC2, TMED6, ADAMTS15, XAGE2, LRP1B, ANKRD18A, LHFPL7, SLITRK5, PAX2, SERPINA3, OLFM1, SH3GL2, COL4A1, VIL1, SOX1, SFRP2, MPPED2, CECR2, ROR2, ZFHX4, FRAS1, NBEA, GBX2, SYT8, EVPL, ANKRD62, DLGAP1, KANK4, PLCB4, PDZRN3, ANKK1, AGXT, CELF4, SNCAIP, HR, ASXL3, SLC7A5, DTNA, EBF3, NXPE4, HAPLN1, OR5D14, ASTN2, HNF4A, HSD17B12, SERTM1, TFCP2L1, TGM5, TPM1, OXGR1, CFAP263, AADACL3, RNASE8, KLHL29, IRX4, C8orf34, BARHL2, C11orf87, EPHA6, GYG2, RNF186, DACH1, WNT7A, TRPV6, GPR158, CACNG4, CYP4X1, FHOD3, NT5C1B-RDH14, GALR1, TNFSF15, CHRM3, LGALS3, STRA6, DGUOK, NWD2, PDE6A, MUC4, PPM1H, LMCD1, HTR2C, KCNV1, GPR55, OR8I2, EPN3, NRXN3, OR5AP2, IGFBP2, PTRH1, CTBP2, DLEU7, TMEM238L, AIFM3, DMRTA2, ASCL1, OR5D18, MYOM2, IRX2, RGR, NFIA, DYTN, TMPRSS11F, SCG2, LHFPL6, NRG3, GCSAML, ME3, SLC9A2, SLC3A1, CLDN1, IL17RB, IRS4, CRYBB2, CSRP3, GLRB, OR6C65, NEFL, C7, FREM2, PRDM14, KIF26A, DRD2, OTOF, GHRHR, TRIM58, OR51B5, PBOV1, TGM4, C16orf89, VSNL1, GALNT17, SLC38A8, GPA33, ADGRB3, ST8SIA2, LRRN1, ASCL2, CRTAC1, PCDH20, C1S, GXYLT2, TBXT, BMPER, OR9A4, DMKN, ISX, OR2T27, RNF180, KHDRBS2, HOXA9, GPC6, ANO2, COL4A6, PRSS22, ENOX1, B3GNT3, ELF3, LOC728743, SLCO1B1, CCKAR, CYP2W1, TRIM29, KRT6C, PAX8, BSPRY, PTPRO, OR51F2, ALG1, ZFP2, CCDC179, EYA2, SLC39A2, NOS1, ADGRG2, TMEM74, LPAR3, NTM, PLEKHG3, CDH4, FOXG1, VTCN1, OR51A4, NRSN1, FEZF1, TAS2R1, KLK4, NTHL1, MRO, ADORA2B, PAX6, CD24, KRT18, XKR4, PLCE1, COL22A1, COX7B2, PTPN14, ADAMTSL1, PER2, LRRC19, BOD1L2, PTK6, EPHB2, HIF3A, VWDE, TIGAR, CACNA2D3, NUPR1, AMOTL2, LTBP1, DIO3, NKPD1, SHTN1, GFRA1, TRIM28, NR5A2, EPCIP, RBBP8NL, WT1, FAM240A, MCTP1, FGF18, CADM1, ANXA3, SLC6A15, MRPL38, OCM, IRX5, OR6C1, PCDH19, EFNA5, TEX44, NKX2-8, RYR2, KLK3, TRIM51, ADAM20, RORA, PANX3, PIWIL1, SLCO4A1, VLDLR, MAB21L4, CEACAM16, RFPL4A, ADD3, ERVW-1, PNLIPRP2, NPY5R, TM4SF1, PCDH15, KIF1A, ROPN1B, CEMIP, C6orf132, C2CD4D, CA8, DLX6, POPDC3, OLIG1, LEMD1, EDIL3, HOXB8, DRP2, CYP4B1, MAPK4, SPACA6, HMGA2, KCNQ1, CARD14, GHR, PKD1L3, NOL4, UNC5A, LHX5, RETNLB, IL40, LCN1, TCHH, RET, HES1, BRINP2, CCDC196, SLIT2, WNK4, FAM3D, VAX2, KLK15, ALK, AMACR, GOLGA6L9, ADAMTS1, SPATA20, MCCC1, PAX9, SHISA6, COMP, OR2T35, FOXO6, ZNF503, ADAMTS18, CX3CL1, MYOCD, TOX3, OR1C1, TRABD2B, MTNR1A, FBN3, GPX2, MC5R, PKHD1, STUM, CFAP73, SLC38A4, CPSF4L, TFAP2B, GABRA6, PLIN1, VWA2, SVIL, NTRK2, PRDM6, LRFN2, TINAGL1, EFCAB3, HS6ST3, OR5L1, EPHB3, CCDC33, MINAR1, BICC1, CDH23, FAM167A, ADAMTSL2, MCC, MECOM, PITX2, INHBB, HUNK, MAGEA3, GREB1, TOM1L1, THSD7B, DMRT3, PEX16, KCND2, EGLN3, AXIN2, TRIM2, L1TD1, MAGEB3, NR0B2, COLEC12, KLK1, CNR1, KRT8, WIPI1, ONECUT1, OR13G1, KSR2, DACT2, RAG2, SOD3, AVPR1A, EMX2, GAS2L2, SLC1A2, MAB21L3, LGR6, IGFBPL1, BUB1B-PAK6, LACTBL1, GATA6, KLK2, EPCAM, LEF1, MAP1LC3A, ABTB3, SLC44A3, OR8J3, CDH26, FGF3, FA2H, NOVA1, SV2C, PTF1A, SLC22A3, TMPRSS13, CTSH, NLRP9, OR6C3, PPP1R1B, CNTN5, SDC2, HECTD4, EBF2, VAX1, GALNT18, GREB1L, KCNJ12, ARHGEF10, SH3D19, EVX1, XG, DLL4, SLITRK4, SUSD1, CIMIP1, HAS2, CCDC12, RABL6, CCL28, CLDN25, CCBE1, OR6C75, ABHD17C, GABRQ, SNAI2, DMBX1, ANGPT2, CAPSL, CDH2, CALCA, HOXA11, HTR1E, ABCC8, TRPM8, CHRM1, MOBP, SOX13, GREM2, KCNK1, HOXB4, ABCC9, UGT1A9, NKX6-2, HOXB7, ZNF782, GLYATL3, CEACAM5, MYRIP, C9, TMEM150C, TENM4, PAX7, GJB6, SYT13, ESRRG, HES2, R3HDML, RARRES2, PLPP2
Column: 41588_2026_2755_MOESM6_ESM.xlsx-top1k_proteinCoding_gene-Topic24_Gene

Paper: PMC13649587 (part 8 of 16)
